Paper: PMC8121854 (part 2 of 2)
Gene lists read by software from the paper's tables and supplementary files (Rummagene). Names were converted to human gene symbols, whatever the organism studied; row order is not kept.

Column: 42003_2021_2015_MOESM5_ESM.xlsx-Sheet1-BD_DE
Caption: expression topology in the Allen Institute Human Brain Atlas22 is similar to rsfMRI connectivity networks2**3**  Supplementary Data 3
Genes (928): KPNA5 DCUN1D2 BLVRB BROX DGKG SELPLG PPAT ZNF331 RUSF1 DCDC2 FAHD2B CCDC160 GRIN1 RPL35 SNAP47 SLC22A17 SDCBP2 AGPAT2 LIPG MACROD1 AMH PGR ASMTL GET4 IGSF3 CSRNP1 PCDH17 ALKBH2 CNBP SLC2A4 PLA2G15 CNTNAP2 ABCA8 PALM2AKAP2 TP53I13 TRIM59 TRAF3IP3 ARAP3 KDM1A RPLP0 DGKQ ANKDD1A PLCH1 SRSF10 ZNF687 FKRP TENM2 RPL4 NIM1K NR1I2 KLHL36 TOX NR1D1 TMEM167A SLC11A1 VANGL1 TMEM169 POLL HAUS8 DYM KLKB1 SLC12A2 CCDC28A ST3GAL6 PELP1 NEK10 HSD11B1 SOCS3 FRMPD3 FCSK GRIK2 WDR25 TBCEL KMT5A OPA3 CHCHD6 RBP4 MAN1C1 LGMN MDK MMP2 FBXL8 TEAD3 SESN1 GPR34 COBLL1 DBN1 MARK4 HMGXB3 MSRB2 TMC5 CCL4 CEBPD TTC32 TAGLN3 GSTO2 KREMEN2 MTG2 SLC9A5 RADIL CARTPT RASSF5 EPS15 FAM194C NKG7 TMEM229A ADGRG6 CRYL1 BLCAP RASD1 TIPE2 PGM5 ALPL GLRX SLTM KATNB1 TMEFF2 FBXO39 RASSF3 PEX1 DDIAS TTC28 TGFBR2 MYCT1 DHRS4 FOXS1 TMEM200A ARID5A C15orf40 H2AJ GPR6 ZER1 FOXRED1 PIK3R5 ATXN7L3B SPTLC1 DDB1 CCL3 KIRREL3 CHPF POLR1E TIMM17B TDRD9 IBA57 MTMR11 CXCL12 SYNE3 KCTD2 ELK1 LDLRAD3 LOX MKNK1 PAFAH1B3 ADAMTS2 MZT2A EPN1 POMGNT2 TBX18 TMEM45B FMNL1 HPGDS GTF2IRD1 SFRP4 KYAT1 LRRN1 ACBD5 TNFRSF10B KLRC3 LRRC43 NIPSNAP1 MOSPD2 LONRF3 KLRK1 THAP1 IKBKG MPEG1 ARHGAP20 ZIC3 TMEM121B ZNF552 BBC3 STKLD1 UPF1 CATSPERZ TNFSF10 MRPL47 GALNT7 DAGLB TMEM106A LRRC8C NTRK1 SOX17 MED21 NCK2 XK NISCH FAHD2A ACO1 ZNF37A HTR7 RCN3 RPS8 USP6NL ZNF821 SLC41A3 PPIL3 ARHGAP39 ZCCHC12 LMBR1L ALOX12B MEF2C METTL26 ZNF546 KLHL15 FOXC1 ATP6V1G2 GTF2I CNST ADAP2 VPS33B LIPH TPSB2 ARHGEF10 RRM1 SIN3B SFN CCDC74A APLF RCL1 SYPL1 TAB1 MARCHF9 MPZL2 VIT GOLT1A LRP11 NCKIPSD CLUH ATP6V1H INO80B KCNK1 LANCL3 FKBP5 PPM1K DCAF4 PRELID2 TELO2 ARL4D TMEM273 METAP2 TMEM167B EID2B MRC2 RNF212 PYGB PISD B3GNT8 ZSCAN29 TMEM179 RPL15 EARS2 STX7 DDAH2 CRISPLD1 TLR6 DAPK3 HMCN1 NETO2 AKR7A2 TCEA2 DCBLD1 THAP10 SERPING1 ZNF215 PPL GINS2 DCP2 CPO ACE CASP12 GALNT16 ZFP3 DOCK10 RCBTB2 DZIP1 CD34 MPG OXNAD1 CD33 NUDT11 INTS10 SERPINB2 SGTA SERTAD4 PRMT9 NANS PKD1L1 SORD PRKG1 GTPBP1 CHI3L1 YIPF4 MICA SEMA3F DNAJC28 DEPDC7 TMEM243 MKRN2 TAF1D WNT2B SDC4 SELENOM DHX35 FHIP1A ZNF697 DKK3 RABIF CDH18 HECA AKT1S1 RAE1 FBXO9 APOL3 PKIA SAMD9 ITGA2B LEF1 MIEF2 CERKL SLC26A11 TSHR AVPI1 UNC45A MT1X NAXD PRKAB1 SAMD15 EEF1D ZNF14 CYSLTR1 ANLN ATM CD244 CREB1 PARM1 GIMAP6 ATOH7 RUMY1 RGS14 PLPPR1 WNT6 FLYWCH1 LRRN3 GPR85 ST6GAL2 MAP3K1 PHYHD1 BAIAP3 NKAIN1 NKX6-1 HILPDA SMYD2 PANK4 FPGT RPL18 LPIN1 SIGIRR THAP8 ELOB IL7R AKT1 VASH2 NUDT10 PCDH12 USP20 CX3CR1 SCAND3 CMTR2 CWF19L1 DHX33 SMARCD1 OTOS MAP2K2 C1orf94 HTR1D LZTS3 ZSCAN12 ASB6 ZNF385C ANKRD16 TRIB2 NMD3 RCSD1 GPNMB SLC8A3 ADPRHL1 TRIP10 EMCN GRAMD1A JAGN1 PDK1 P2RY12 RPL5 EXO5 ZCCHC18 OLFML1 CISH ZNF831 GLTP IVNS1ABP ZNF304 TRAP1 CACNA1H HTR2B LINGO2 KMT5B FASTKD5 ACTL10 PCDHGC4 PRR5L RNF41 GIMAP7 AP1G2 CDYL GAL3ST4 PHLDB3 DAPK1 PLD1 PIM1 BAG4 BAG6 ACVR1B CSKMT MYCL KCNA5 OTOGL SDHA AMT ITM2A BLVRA FKBP8 ZNF124 TM4SF18 C1QTNF7 GPR17 DUSP26 ERVMER34-1 CDKN1A GAN ZNF397 LPAR5 LIMK2 SHMT1 COG5 FLI1 SLC2A4RG H2BC15 ELL IGFBP4 SRSF6 RNF125 BMERB1 WDFY4 ZNF189 DHRS7 SERPINA3 TRIQK ZNF74 PLD3 PER1 BTG3 TULP2 AP1M1 ZNF181 EIF4G2 ZNF317 USP35 FBXO21 SLFN12 F8A3 ZFYVE28 TFAP2E CACTIN ZBTB11 ZNF442 VASN FAM111A KIAA1549 ANKRD44 DAW1 TMEM123 UBTD1 UBA7 URGCP CCNB1IP1 EEF2K C14orf132 NCAPH2 NFE2L3 TPST1 ADGRG2 NPRL2 HIP1 CAMKV SLC27A3 HAPLN3 OVGP1 ZNF492 RPSA CCND1 OXCT2 ZMPSTE24 HGS ABCG2 WDR91 SNRPB DNAJC21 VEZF1 RAB15 ARF1 NLRP1 GLB1L2 IGDCC4 TNFRSF12A CLEC14A MPP3 RWDD4 RASGRF2 IRF2BPL N4BP2 ST14 AKAP12 DENND11 GPBP1L1 C20orf203 CSRNP3 PPM1J SELENOP MAD1L1 REXO2 METTL22 RPS6KA2 ATPSCKMT GAS2L3 ACADS CCNO HTR5A LRIG3 OSBPL3 TMEM50A SAMD8 BCL7A ALOXE3 CHAF1B ETV4 RASA3 RFLNB GGPS1 AJUBA ATG4C DPP7 RPP38 KIAA0319L OR8S1 FCHSD1 AMFR IL13RA2 GPR137C ATP6V1F NELFB FNTA CA2 MRNIP SLC25A6 ADM5 PLCG2 ARL2 XAB2 DGAT2 MAGEE2 WFS1 SNCB LYPD8 SYT15 ANKMY2 LIN7A ERGIC3 CARD8 LGALS3 ZRANB3 DGUOK PZP CILP2 TMEM68 GPR151 XAF1 TCEA3 TUFT1 ALS2CL ANKRD65 EIF3L PGAM2 SDHAF1 PAX8 RASL11A AMACR CLDN1 CARD19 SYMPK RPL8 BRF2 GADD45B OCLN VNN2 GIMAP8 VPS37A PORCN HDDC2 LPAR6 PCDHGA2 TICAM1 REEP6 DPH3 ATAD3A SLC7A3 KCNG2 PNMA2 CCDC127 F8A2 SMG6 INTS11 SPN HEXA PLSCR1 BIN2 RHBDL1 FCRLB PRF1 GALK1 TRIM27 MCM6 TTC22 GRB14 TRPC3 SLC25A26 COL6A6 MGAT4A NARS2 PRX ZC3H11A MAGED4B YPEL5 KIF21B TMEM9 ASAP3 USP16 UBXN11 ZNRF1 PRAF2 SAMD5 ACOT9 ZNF274 OPRL1 LRRC17 GATA2 A1BG RLF PPP1R3B KLRC4 ASAH2 CPED1 CYB5D2 JAK3 TNFRSF1A CNTN6 HR RABGGTB RAB20 FAM20C TFRC KRABD4 CALY CACNA2D3 SPRN OGDHL MARVELD2 DHRS4L2 TBL1XR1 LYL1 IL17RC CETP JKAMP CD84 FAM234B ZFR2 HAUS7 SLC39A4 EPHA8 CYB561D1 PDS5A DDX25 DCAKD GLRA1 TMOD1 RHCG HMGN2 NPHP4 ANGPTL4 USP11 CEP57 TRIM7 HSF2 UTRN RLIM KDF1 CALML4 ARHGAP8 S100A6 NSA2 CDK20 CMSS1 F8A1 CSN1S1 SH2D6 NOTUM BEX2 RERE KRABD1 LRAT LRP2BP PRKAB2 TEF HHEX LGR6 ZDHHC18 ANGPTL2 CIART WBP2NL ALOX15B SH3BP1 SACK1G CCNF TFDP1 COL8A2 LRRC75A DYNLT2 PEX19 STIMATE DDIT4 AZGP1 ATAD2 ANXA7 WASHC5 CHST1 LMNB1 CLGN TMSB10 SGSH TMEM59L MLF2 GZMA ACVR1 DNAH2 LNP1 KCNIP4 ARRDC3 LMO2 MYH7 H2BC3 ING1 FYTTD1 STAT4 H2AC25 DHX58 G2E3 SLC45A2 MR1 ACTG1 CHTF18 BLNK WIPF3 MAFG IGSF8 PEX16 GOLGA6A ASPN QPCT UGT8 RBM11 SCIMP COQ7 FERMT1 STXBP3 GGT7 FBXO6 HSD17B14 VASH1 GBP4 MCFD2 RESP18 MAP3K6 BTG1 MT1M CYYR1 N4BP2L1 PAFAH2 KSR2 LRRC53 EBF1 MACROH2A1 UBL4A ZNF550 CASP10 TUBA3D DACH2 ESAM CYB561 CEP104 NMRAL1 RAB3D LSR CACNG1 STX5 CES4A FAABTP HPCAL1 ACKR1 NXF1 TNFSF9 DNAJC15 IDNK DPH1 EI24 TNPO2 HMGB2 SUSD3 LIN7B MECOM RIOK1 MT2A CCDC125 RAB34 TIPARP A2M GAPT KCNK2 SRGAP2 SUCNR1 PLXNA3 NCOA5 CDH1 TSPYL1 MAP2K3 CDC42EP3 WNT9B ITPKC CCL5 KCNJ16 RAC3 SEMA3G ZMYND8 PTK2B TOM1 LPXN CYP26B1 FCGR3B PNCK ARAP2 ASPG PDE5A FKBP14 C19orf25 FAM110A CELSR1 SLC35D1 PIWIL2 CROCC CDH3 P2RY13 FUT1 RBM4B MARCHF2 WNT3 GTPBP8 MED9 FOXO3 OTUB1 SH2D5 TNIP2 DUSP9 JUN DPEP2 PEX14 GASK1A NAA35 GCK TNXB ABCB1 LRRC37A3 MT1A CHRDL1 CRY2 STN1 ASGR1 PPARG RERGL IGSF6 DTX4 CYP46A1 LETMD1 ROBO3 TIMM8A JPH1 SPRY4 GADD45G USP39 SLC30A5 CAPN5 TIMP1 RHOBTB1 ICAM5 GCAT TMEM130 TAGAP EXOC3L4 ENTPD6 LUC7L2 RABGEF1

Column: 42003_2021_2015_MOESM5_ESM.xlsx-Sheet1-IC07
Caption: expression topology in the Allen Institute Human Brain Atlas22 is similar to rsfMRI connectivity networks2**3**  Supplementary Data 3
Genes (99): CLRN3 TEX47 UTS2B ZBBX RHOBTB2 SCRN3 TTC23L MUCL1 MCUB NTPCR GAL SKAP1 OSBPL3 TSPAN8 CYP26A1 DNAI3 SPARCL1 P2RX6 GABRQ LAMA2 SPHKAP ARHGAP42 PIRT BMP8A OVOL2 CCDC87 TEX26 HSPB8 CALCR LAIR2 TEX30 ZDHHC15 LYPD6 TDO2 ABCG5 WNT7A C12orf42 CSN1S1 PLCE1 PLCH1 AIRE GEM SPR NDNF LPP ZNF239 LDHD NUDT4B MBOAT1 CFAP90 PROS1 SULF1 NXPH1 CTXN3 CIDEA CABCOCO1 MX1 LCP2 RMDN1 GOLGA7B CRHBP ARHGAP25 VSTM1 BMP3 GPX3 SLFN5 CFAP46 CD44 FDPS FABP6 PNKP TESMIN TC2N NPFFR2 ANGPTL1 FMO2 RAMP3 CRYZ SLN ENTPD1 VILL SERPINI2 LRRN4CL WNT10A LYVE1 CRYGN GATB RAB3IL1 PI16 SALL3 DHRS7C GFAP ABHD12B APLNR MGAT4C DBX2 ASGR2 NSDHL RHOV

Column: 42003_2021_2015_MOESM5_ESM.xlsx-Sheet1-IC12
Caption: expression topology in the Allen Institute Human Brain Atlas22 is similar to rsfMRI connectivity networks2**3**  Supplementary Data 3
Genes (1009): OSBPL10 SCN2B GDPD1 THEMIS STEAP1 TRPM2 HTR1E NIF3L1 RFPL3 RIMKLA MOB2 TMX4 SPTSSB IL1RAP ATP1A1 MAP7D2 PIH1D1 NEFH EFCAB7 EIF4H HACE1 STOML2 EGR1 ETS2 CALHM1 ST3GAL1 XKR9 TTC29 SLC39A2 BPIFB3 KCNS1 TTC39C STRBP RHOXF2B DHX32 SLC67A1 MRPL58 ATG7 SOST ELMO1 FLOT2 PICK1 OR52K2 SLITRK4 UBXN10 CA11 RHEBL1 TIFA OR2L8 FGF9 DCP1B ZNF557 LGALS2 KCNIP3 CRYBB1 RETREG3 FOXH1 CAMK1G HPS6 HOMER1 KCNMA1 BCL11B MPPED1 VSTM1 FXR2 LDLRAD4 FBXW7 UBAC2 ABTB3 HK1 FCHSD1 CTNNAL1 SLITRK5 FBXO16 SCN1B MCOLN1 SENP2 RAMP3 PRRT3 NCK2 KAT7 UGP2 FOXG1 NAP1L2 DCLK1 RAB40C SRPK1 RTN1 GPX1 PJVK CCK PCDH8 SHD POP7 PTGS2 RPS6KA3 FAM78A CRYM GAP43 OR14I1 ST8SIA1 HYAL3 STK32C ATP5F1A CCDC87 ABCG4 LRRC75A PRSS16 TMEM59L ATP1A3 ANO5 PLS1 CLSTN2 CDH12 SCN4B HAPLN4 PABPC1L2A PLCH1 PLXDC1 TCEA2 ADAD2 EIF4E1B BMERB1 TBR1 MBD1 TC2N ARHGEF11 CACNA2D2 SLC16A7 GDA THYN1 SLC33A2 PCDH12 ELAVL4 CEP72 LRRC38 RPRM CNTNAP1 PRKAR2B CDKL1 RAB11FIP5 RILP RXFP1 CAMK2A PRKCA PRKACA GK CD99L2 JAKMIP3 PCSK2 MAT2B KCNH1 LTB RFPL1 BASP1 CCDC51 NCDN TAF6 BICDL1 TAF5 CRACDL SCN1A CDCA5 ATXN1 PNMA2 CFAP74 CTIF NCALD MED20 MEN1 SNRPA1 MARF1 WBP2 CHN1 SHROOM2 NAAA RABL2A DENND2D SEMA7A TAGLN3 NECAB3 RAB37 SIRT6 UBFD1 TRMT10A SYNGR3 PDE4A ASAP2 ENC1 GALNT17 TEFM SACK1D THAP11 ITGA11 ATP5F1B PKD1 FAM78B CACNG3 GRM8 STEAP2 IPO5 CAMKK1 NPPA HEXB INPP5E NETO2 HERC1 DOK3 PGS1 SMYD2 UNC119 DCAF6 GOPC PNMA5 KLK7 MRTFA CYP26A1 COPS7A HECW1 STXBP5L KCNH7 PLEKHM3 HSPB3 GRIP2 NT5M DPY19L2 ANKRD33B GLS2 DDX4 DLX2 FGF13 ARHGEF9 ZYX SUSD5 CCDC39 RAB15 IQCE EHF PKNOX2 ASGR2 POSTN LRRN3 TENM4 SLC1A1 GLB1L3 SLC39A14 KCNB1 TUBG2 RAPGEFL1 SYT1 RAB6B TUSC1 RARB ADAM11 MNT JOSD1 IQSEC1 RBM20 SNN AGBL4 CADPS2 FMN1 ENO2 DUSP14 SEMA3A DGCR2 FRAT1 FAXC OGFOD2 NDFIP2 ZNF697 BAIAP2 BCL3 TICAM1 GLDC RAD54B SLC30A3 MYH7B GRIK3 OXGR1 WNK3 MYOM2 KRT17 PAQR3 UBE2QL1 UBE2E3 FEV ASB13 MBLAC1 SLC16A6 PI4KA POLR3K TFRC STX19 ANKRD27 HYCC2 EPN3 MAPK10 CCNL2 ATP6V1A HYLS1 SMIM8 TAPBP HS6ST2 LRRC4 KCNA1 MPP1 ENTREP3 MATK CTSZ BTBD9 KLF12 CHRM3 SPTBN5 ISLR YAE1 SLC35F3 LYNX1 ALAS1 NGEF PRDM2 NIPAL2 COL7A1 LYSMD4 MAFB NPY2R MAP3K9 NELL2 RORB ELFN1 NALF1 SHKBP1 IQSEC3 FZD3 HOOK2 HSD11B1 CTDNEP1 F8A1 NCEH1 CA7 CATSPERZ SAMD13 PACSIN1 ATG16L2 BMPER IFNGR2 SLC47A1 RFTN1 C11orf87 PPARGC1A KNG1 CDK14 EFR3A ABT1 DLGAP1 AMMECR1 CACNA2D3 NOS2 EDNRA CCDC92 PSD ABCF2 STAC2 KNDC1 LRATD1 FEZF2 ACOT4 CD274 PRICKLE1 IPCEF1 COL5A2 CNN1 GALNTL5 MYO5B DRP2 REPS1 DPP4 WDR46 CACNG2 ADRA1B SLC25A17 SRRM4 EEF2 ARHGAP26 CKAP2 OPRL1 PRKAR1B PFKP IMPA1 PKDCC DMRT3 DGKZ CDR2 DIRAS1 PRSS3 C11orf68 RNF44 ZNF324B PIP5K1B NRIP3 TEX29 CDH9 DEF6 MAP1A STPG1 JDP2 DPAGT1 GABRD EME1 CCKBR GREM2 ANKRD34C ADAMTS17 CACNG6 C1RL PCNX2 TBC1D1 CACNB1 ABTB1 VIPR1 PDP1 PGBD5 VSNL1 SLC12A5 RSPO2 ZYG11B PEX14 SH2D3C EXTL1 GABBR2 HSFY1 CABP1 PBX1 CPNE9 STMN3 PFN2 FBXW11 BZW2 ADCY9 PMM1 RNF41 CFAP46 RNF157 OR2L13 NAGPA GPR137 HIVEP2 SESN2 TNNT2 FAM90A1 SLC25A5 EMX1 SKIDA1 TTC5 MDH1 LHFPL4 MEMO1 P4HTM MAGEL2 PRPS2 ZNF419 SOHLH1 HR KCNC1 POLR1C DLX1 KATNB1 PLXNA1 KCNQ2 STARD5 EIF5A2 TERF2 DBNDD1 KCNV1 H2AZ1 ZNF329 LUZP1 PBK SLC25A12 GON4L ZDHHC23 CX3CL1 COQ6 TIGAR LYSMD2 CIBAR1 CFAP52 ARPP19 IGFBP2 DHRS7C FAM131B MMP16 ADGRL2 RUNDC3A SLC39A13 OBSL1 DCLRE1A TSPAN7 ATP6V1B2 ULK3 FAM131A GOLGA7B P2RX6 NF2 SMIM43 TESC ANKRD34A KRT5 DDX46 VTA1 ELMO3 SYNDIG1 CHCHD4 MLST8 ACTA1 LRRC20 ARL4D FHL2 COQ3 TMEM38A CHRM1 CSRNP1 RAB35 DAPK1 SLC35D4 PREP GBA2 AACS DNAJC16 PLA2G4A RETSAT ARHGEF7 MCHR2 MAP10 TIMM44 BICDL2 NPY TMEM121B NPAS1 GGA3 VILL ADRB1 TMEM127 CPLX1 HEXIM1 ENTREP2 ECM1 ANKRD24 PIP4P1 LMOD3 TMEM198 LAMB3 KCNJ11 NETO1 AFF1 DEPDC5 PRKCE SLC9A1 PDXK VPS26B NBEA OVOL2 LNP1 STX1A CAPN1 PVALB PLEKHA6 SPATA2 FAM81A PLAGL1 CCDC3 KCNAB3 PABIR1 MCHR1 TBC1D22B ATP6V0A1 RET NFAT5 TSNAXIP1 FSD1 PTPRT CIDEA E2F1 RGS6 EPC2 PWWP3B SERTAD4 MREG PGD RND1 PCSK1 DNM1 SLITRK3 HGD AIFM1 PIP4K2C GPR20 KCNC3 FAM234B CORO2A CLRN3 TPBG CLBA1 NRG3 WDR4 EPHB6 OPN3 RPRML BMP4 IFT46 MOAP1 BSCL2 PGK1 TTBK1 POTEF TDO2 CCND2 NR3C2 CORO6 CALM3 TRIM54 ANO1 TM9SF1 SYT12 IFFO1 SIX4 STAMBPL1 FAM209A PIGZ BEND5 TESPA1 CAMK1D FBXW9 GLRX EEPD1 DUSP2 ABRACL CAMK2G SRPRA EIF4A2 RASGRP2 BCL11A SYCP2 CUL3 PLEKHG4 APBA2 NME7 CHML CEP41 SCRT1 CLSTN1 GPR158 MACIR BCAS3 MAK16 RAPGEF2 KLHDC9 DIRAS2 GPLD1 AP1S1 NREP TACC2 AUNIP TRHDE LDB2 PELI3 STIM1 TMEM268 FRMPD2 NMRK1 ZBBX SOSTDC1 KIF17 MRPL4 CMYA5 CHGA GJB5 HIVEP1 ELOVL4 FCRLB MFAP1 ATP13A3 ELMOD1 DSCC1 SRGAP3 RTN2 KIFC2 ADCY1 ANK1 MAP2K1 LGMN FAM156A TNNT3 LYPD5 CLP1 PREPL SNTG1 EHD3 NAPEPLD ITPR1 TSC22D3 EML6 TRIM58 CAB39L RAPGEF5 CTTN SATL1 SNPH WNT7A EPHA4 ESYT1 B4GALT6 CELF2 DDX3Y RRP12 CIDEC KCTD16 CITED2 RASGEF1A FRAS1 HS3ST4 SKAP1 RCAN2 MAP3K13 LPCAT4 FAM89B BTN3A3 DTX4 OPRD1 MORN4 TRIAP1 GFRA2 CLSTN3 DDX27 BTRC KIAA0408 SEMA5A ACRV1 CCL3 USH2A UNC13C TMEM25 MPO ST8SIA5 ARHGAP9 TASP1 SLC17A7 UNC5A ARF5 CASQ1 OLFM4 SYNGR1 RGS7 SATB2 DEXI ATP6V1B1 NRBF2 C1orf216 FBXO41 PPFIA3 TTC13 LINGO2 GABRG2 WDR64 NRGN MRPL16 P2RX5 MEF2C POLDIP2 LMO4 LYLDT1 PUS1 MAST3 MYC FAP VSTM2L KALRN HTR5A OCA2 ARMC8 GCNT4 YOD1 SLCO4A1 AKAP11 KCNJ3 ASPNAT CBLN4 ATP2B1 MLF2 GLP2R TNFAIP1 DCTN1 RABL2B AVPI1 SEH1L PPP1R26 ATXN7L3B CTH C1orf115 FAM217B SPRED2 SPATA22 GPR22 SCAI MDGA2 FOXK1 SH3BP5L SCAMP5 MAP2K2 RNF111 ZFAT FBLN7 CREG2 EPHX4 SLC66A2 ATG4D FLRT3 ZFP1 KCNS2 PSMG3 CYP27A1 PLK1 TDRD1 R3HDM1 SNAP25 KHDC1L TIAM2 ZSCAN12 SERPINB9 DDHD2 NUAK1 CLN6 USP19 ITPKA PDE10A ARC CAPS2 SLU7 SYT13 FBXO33 NECAP1 C1QTNF7 DHX57 METTL21C SNCB KCNJ8 PXYLP1 KLHL21 TUBGCP4 CNTNAP5 ATRNL1 RPH3A SV2C HS3ST2 RELL2 CHRD ASB6 RTN4RL1 FNDC5 RIMS3 ESRRG DNAJC5G COL24A1 THEMIS2 TWF2 MAGED2 TOX ATP2B3 GRIN2A MAP2K4 PDXP PPM1A TCHH ELF1 ANKH ADGRB2 NOX4 NT5C3B CCNO SDK1 DDX28 GLT1D1 EFHD2 CDS1 FRMPD4 BHLHE40 BID PTGS1 SLITRK1 SENP3 CBLN2 AMPH HCN1 SGCG PPP3CB CGREF1 TTC39A NRG1 ADPRHL1 CA13 ZFTA SYNJ1 TMT1B PNMA3 BMAL1 OGDHL KCNC2 HPRT1 SLC25A11 CBX4 PRPF19 SH3BP1 TBCC KCNQ5 ICA1 TFIP11 LRRTM4 CLEC2L KITLG LRRC8B KAZALD1 POU6F1 MCCC1 GRK3 DLGAP2 C15orf61 CHST15 CSRNP2 PCDHB2 PPL MAL2 PRR16 MUCL1 NANS BAZ1B SMUG1 NRBP1 IER5L VPS53 GNG3 CENPF CRTAC1 SNTB2 LNX1 SAE1 UGCG NEB TMEM132D NRN1 SLC8A1 KCNT2 ARHGAP25 MRNIP SSX2IP SLC60A1 FXYD6 FITM2 FNDC4 CPNE5 OLFM1 NEGR1 OVCA2 GALR1 SLC25A4 KLHDC3 DKK1 CDIP1 ACTN2 DNAJC22 NSF PXDNL LSM11 KIAA1549L SEPTIN5 ZBTB16 SBNO2 SSBP3 ZMAT5 NUDCD3 FOCAD EFNA5 SLC6A17 SIRT4 CNGB3 ATG101 ABHD8 RANBP9 MICAL2 RASL10A DCPH1 PNMA6A MMS22L ZNF576 STK36 ERG28 IGSF21 SOWAHB CD163L1 ANKRD62 SYT2 SUOX PTH2R EFNA3 MAN1C1 KIAA0513 GALNT9 RRP15 NUDT4B KCNN1

Column: 42003_2021_2015_MOESM5_ESM.xlsx-Sheet1-IC13
Caption: expression topology in the Allen Institute Human Brain Atlas22 is similar to rsfMRI connectivity networks2**3**  Supplementary Data 3
Genes (476): FOXE1 ANXA6 ZNFX1 COX11 TAFA5 SLC25A25 ANKRD20A1 TMEM191B RHPN1 CORO6 SYT3 ATP2A2 SLC10A3 CLEC4M XPR1 LRRC20 KCNA3 STARD5 AIMP2 SIK2 LAIR2 INSL3 PCSK2 GBE1 CD4 PLCH1 TMT1B MRPL15 KRTAP2-4 NDUFV2 VWA2 G0S2 HEXIM1 SFXN1 NIBAN2 PRRX1 IDI1 MRPL16 MYH7B MRPS22 MBOAT1 KNG1 PLA2G7 RIMKLA ZFYVE19 IDH3A AKR1C4 KCNG4 SLC47A1 NDUFB9 ADORA1 NT5M THBD VSTM1 NT5DC1 FZD4 NPPC CD99L2 DIRAS1 SIK1 CHAT DIO3 KCNA2 VPS13D PROS1 STAC2 ERG SYNPO PSMC2 ADCY1 PI3 SCRT1 EPN3 FH GMPR CCNE2 FBXO33 SOHLH1 MTMR2 TPGS2 GPD1 ATG5 ESRRG GPER1 SEPTIN10 GPR4 OSBPL7 SLC6A12 CCN1 HGF SPHK2 RERGL ESAM CDHR1 PCP4 HRC OR4C15 PCSK6 ASGR2 USH1C JDP2 COPS5 ELOVL7 DEXI GNL3 RAG1 ALDH1B1 NARS1 SPRING1 AHSA1 FGD5 MGST3 C14orf119 C21orf58 MGAT4C DKK1 FABP6 AVPR2 SPSB4 AVEN RELL2 CACNA1H KLK6 FBXO41 MICB DUOXA2 LRRC63 IFT54 ITM2A PDE4A ANXA3 SLC25A5 CSRP2 ZNF804B SLURP1 FBXL19 NOSTRIN FITM1 SH3BP1 ISCU PLXDC1 MXRA5 NPHS2 TRPM2 DPY30 ENTREP3 CHEK1 AIRE DYM CD274 SRPRA NUDT22 SERGEF P2RX6 MGST2 DPY19L1 AP4M1 HAUS7 ATP5PB TMEM204 TMEM14C CYCS ZFP1 SIAE LCP2 FBXL15 CFAP74 NOTCH3 RHOXF2 ILRUN AP1B1 ENPP6 LTAP1 CRHR2 PHLDB2 ADAM23 ADO LDHB ELMO3 SKAP1 HEXB TNFRSF21 GNA14 LUZP1 CLEC14A ARMC8 LAPTM4B NDUFA12 PLBD1 SYAP1 EEF2KMT RHNO1 EMC4 SENP2 LPCAT4 TSPAN8 SLC25A15 SYNDIG1 MYLK2 SCN4B INA RNF144B MYG1 PIP4K2C MEN1 MLXIPL ATP1A1 SLC4A9 HAPLN4 CIDEA PNPLA6 TRAPPC14 COL5A2 RCAN2 PCGF1 LAMA2 TRMT10A IQSEC1 TMEM60 CRTAC1 TMEM273 QTMAN PC LUM RARRES1 GPR20 EBPL DOK3 LCE3B PIM3 AR ALDOA RPL36 MUL1 CHCHD4 HPF1 PLS1 STEAP2 EMILIN2 HYAL3 UQCRC1 PRRX2 TMEM64 ZFR2 NOP2 NKX1-2 TOMM22 DYNLT3 TMEM184C SPSB1 TUBG1 ITPR1 LCE1C BCL7B SP5 TESMIN GRIK4 NEB COXFA4L2 QPRT NDUFA6 ZNF354C OR2T6 TRNP1 LGALS1 ZNF385D PPM1A OR1E1 SENP3 HSPB6 PHLDA1 MFGE8 AVPI1 SNX21 PFKFB2 PITPNA PSORS1C2 TRPV5 RELT PGS1 MARVELD3 MRPL12 TPBG IMPDH1 SDSL KANK4 ACAN OR2H1 DNAJC27 BOLA3 RHBDL3 KIF23 CHORDC1 MITF HECA WDR45 KCNA1 DLD NSMCE2 PFDN1 MIGA1 UGP2 ABTB2 SRL STK39 RAB11FIP5 TEX26 HERPUD1 ANKRD37 NEFM ITIH5 TIAM2 SLC16A3 GCLM NDOR1 RTCA RWDD2B ITPR3 FRMD5 TPMT DPH3 GRID1 SLC7A8 IFITM5 MYCN MYC KTI12 POTEF FAM216A MFF DHX35 WDR64 ITGB1BP1 LIPC PELI3 SCGB3A2 PPTC7 SPAG4 FAM135B ACYP2 OGDHL GSTO1 ASPNAT PKM MED11 CTSZ CNKSR3 SLC25A3 SLC5A6 LSG1 IFT57 VGF MPP1 KIF26A HTR1E GEMIN7 TBCC RBMS1 MX1 RPP25L ATP5PO ACVR1C SERTAD4 CCSER2 MTX3 EFNA5 TRADD PIGY HSD11B1 NCKIPSD RBM20 CNGB1 ACR NME1 FCHSD1 CRYBA2 ALOX12 SAP18 MOB2 HIGD1A C17orf75 WDR41 SYT2 LMOD3 TMEM81 GLDC THEM6 LRP12 GREM2 PEPD SV2C CPLX1 CAVIN2 SCN2B HSPE1 GSTT1 RILP IPO11 CDH6 HSPA9 TMEM139 TLK1 ATP10A TAX1BP1 DMBT1 MRPL47 AKR1B1 AKR1C1 COX4I1 SLC16A7 KYNU IQSEC2 DPYS BCAT1 CLCN1 RPF1 ADPRHL1 DAPK3 DTL CHRNB2 HMMR PFKP NEFH CLEC2L HARS1 ONECUT2 MTIF2 PSMD4 FJX1 FXYD7 CTXN3 NKX2-3 EDARADD CHMP2B CMYA5 ACTR6 GNGT2 ITGA11 CPXM2 VRK1 KRTAP10-10 PFN1 FRMPD1 GMPR2 STC2 SLC25A45 OAT FRK TECTA SCN1A FEZF1 MYPOP OXNAD1 ASB2 DIPK1B CELF2 CSN1S1 RAMP3 SPHK1 STAR GAL SACK1D NME7 PLAGL1 SPARCL1 CHST13 DHRS7C SLCO4A1 LGALS14 NRG1 GIPC1 DCT OLFM4 OR51E2 PPP1R3B PPARGC1A

Column: 42003_2021_2015_MOESM5_ESM.xlsx-Sheet1-IC17
Caption: expression topology in the Allen Institute Human Brain Atlas22 is similar to rsfMRI connectivity networks2**3**  Supplementary Data 3
Genes (1463): MAP2K1 MYO5A SLC25A23 USP25 XKR9 HAAO SHROOM2 RORB SPMIP2 CDH2 CSNK2A2 NPAS2 TMEM54 SEPTIN5 TECPR1 TTC39C NUDT11 DUSP18 ST6GAL2 CYRIB PTGS2 DOP1A ARNT2 NT5DC3 GRM5 FAM171B SLC25A14 ATP6V1H B3GALT2 PLXNA2 TESPA1 LMOD3 EPB41L1 STYK1 PIK3R2 SLC12A8 STAC2 BEX4 CLSTN2 MARCHF2 MED27 CDC40 CPT1C MYBPHL MCF2L2 ETS2 ANKMY2 MSANTD1 MEPE GCNT4 NEDD4L GUF1 SLC35F1 FAR2 TSHZ2 EPHA5 MYO5B EEF1AKMT2 LRRK2 EPHB6 RPRM DBN1 TECPR2 SLC38A6 ATP2B2 CD5 CCNI2 AREG CCDC85A CFAP69 SSTR2 PLEKHA1 SWAP70 OSBPL3 PDE1A SIRPA PCDHB10 CNIH3 NLN TENM2 ARF3 ATF7IP2 PTPRJ SYT10 CLSPN FRMD4A MAPK1 TMEM130 PNMA8A CACYBP LZTFL1 FOXP1 KCNT2 EPS15 SH2D5 C2CD5 SCN3B EMX1 OLFM1 KBTBD11 NLK NMNAT2 LHX2 WASL TNNT2 NGEF FSIP1 KCNK6 ARHGEF4 ARHGEF9 LRRC7 DENR ITGA11 CHN1 CCNA1 PLA2G4A QTMAN CREG2 PCSK4 MGAT5B FZD3 TMEM254 VPS13A NECAB1 TXLNG ADAMTS3 NPNT LRRC55 TEX47 PGAP2 CACNG3 MYH7 FRMPD2 ZFP69B MIPOL1 PUM1 CSGALNACT1 FOSL2 RTL8C SLC30A10 NCALD NGRN AP5S1 NOVA2 GASK1B LINGO1 DIO2 SYNPO2 FRMPD4 FGF13 EFNA5 SSX2IP SUSD5 JPH4 PRICKLE1 EDEM1 ZBTB21 STARD13 MEST KLHL2 SVOP DENND1A SNCA SLC24A4 CDH12 PRKACB CBLN4 PDE7B DACH2 BFSP1 MEF2C SLC7A8 OPTN HERC6 GPR21 TMSB10 PTGR1 PREPL ACER2 RASAL2 ODAD4 DLGAP1 CORT HTR4 KCNMB2 RPRML CDC37 PPM1N RAB27B TAF4B PTPRU C2CD2L PTGFR GLRA3 MAGEE1 SLITRK5 NCAM2 AKAP13 BTBD9 TTC8 PHYHIP SHC2 PBX4 ARF1 PPM1K ZWINT WNT2 STK32C NPY5R ZNF831 SLC26A8 NSF TMEM107 IFNGR2 FAM133A MCTP2 ATP2B1 CHSY3 NPTN P2RX7 SUSD1 CBLN2 FYRD1 DUSP6 THRB RYBP E2F3 NDUFA5 ARL6IP5 BMERB1 SEMA3A NR2E1 TM7SF3 SOHLH1 ARID5B UBE2E2 NECTIN3 KCNAB2 ITPK1 TIPE1 CDK5R1 HBQ1 ALDH8A1 SLC60A1 ZSCAN5B PTPRN2 GRIA3 ACOT2 RETREG1 BTBD10 ARL10 TRIM44 BEX1 PLEKHM3 JOSD1 RFTN1 RASD1 CAMK1 PDE8B TSPYL1 SKAP2 GABRE RND3 NUMA1 KLHL4 SORCS3 LDB1 DACT3 LOC728392 ZMIZ2 DRD5 DAGLB IFT80 DNAH7 LMO3 SLCO2A1 CACNB1 NALF1 SRPK2 RBFOX1 PCDH10 POU6F2 PDCD6 SEMA4F MEI1 ZNF184 CCDC158 ATE1 TMEM169 HTR1F CCDC24 CCPG1 SHISA5 NCAN TCIM ENOX1 BMAL1 BRWD1 GPR6 PPFIA2 ACTR1B SLC26A4 HRH2 TNNT3 CCDC149 TMEM132B C2orf69 PPP2R5E PNMA2 ATP10A DYNLL1 SAE1 UTRN PAX8 SATB2 MAFG UBE2O LAMB3 GLMN MAOA PLK2 PHACTR1 RIMBP2 KCNV1 JCAD HOMER1 PCDH8 PCDHGA12 GLOD4 FNDC9 OR2L3 CUX2 IQCF3 MSMO1 NELL2 RAB6D KIF3C NEUROD6 C1orf115 SLC22A9 PDS5B SMARCA2 LRP12 ADTRP KCTD16 FHOD3 GRK3 CHL1 STMN1 C2CD4C RBP4 TRPC5 ITM2C PARP8 B4GALT2 TPH2 H1-1 ZDHHC23 PGAP3 DUSP7 ST8SIA4 TOP1MT MTURN P3H2 KCNQ5 TCF20 UBE3A SYNJ1 ERICH3 DKK2 MACIR VPS13D ZNF391 NPTX1 BHMT OSBPL10 MRTFB SLC39A10 WSB2 IQCH IPO7 LMO4 RAB6B KIF5A PPP1R9A UBA5 C4orf50 WDR47 PTPRK CAB39L CCL28 ACADL RASGEF1A KCNIP4 BRSK1 SLC17A7 RIMBP3 BTBD8 NTRK3 RPGRIP1L MAMDC2 THBS3 GLRX2 ZC3H12B FAM120AOS CFAP46 EDIL3 CD27 DCLK1 HSPB3 CAB39 HYDIN HIVEP1 AGAP2 GJB5 FBXO32 HS3ST4 MMD CHST1 OSR1 DENND10 ARC SLC44A5 NUAK1 FAM169A C11orf87 SLC2A13 EIF4G3 C2orf80 AGRN ST8SIA3 UBE2V2 TAFA1 ATP9A SIPA1L2 SYT7 PRKG2 RTP1 PPP3R1 DGCR2 GABRA5 BTG3 COA7 CCDC34 ANKRD45 LRRC75A TRIP12 DUSP3 BAIAP3 TRAF5 RGS4 SH3GL1 CACNB3 RALBP1 LMTK1 MCHR2 FAM13B OSBPL1A NRCAM CAND2 CDKL5 SYT16 MBOAT7 USP18 PDZRN4 VTI1A MSL3 SLC22A10 LMTK3 LRRC8C PCDH7 ZNF214 PYDC2 NPFFR2 RUBCN AGMAT KLF10 TAC3 SH3RF3 KHDRBS2 RSPO2 CELF4 ANXA8 GYPE MARCHF4 TANC2 CAP2 SYTL2 ZMAT4 ENC1 B3GAT1 DPP10 ZNF658 HERC4 TAMALIN BATF3 YWHAH PPP1R12B RBM18 GALNT11 ING5 MATR3 ISOC1 RNPS1 THY1 OLFM4 HCFC2 TIPE3 KCNB2 CHST15 ARPC3 PIP4K2B PDYN UBE2T SPARCL1 GALNTL5 TOMM20 VWC2L CDKL2 BCL7B FBXO40 CRIM1 MALL PRDM16 PCSK2 CYB561 SOCS2 DRC2 CABLES1 IL1RAP BEX5 MED12L PWWP3B PTPRO TRMT2B CYP26A1 LRRC34 GABRA2 ANXA1 TSPYL5 ACTR3B IQCJ SOST WNT10B UCMA COX7A1 CAMK1D SLC17A6 VXN EFCAB6 TMEM8B DNAAF11 MYB NPY CCNYL1 RARB SLC3A1 SORT1 NEK6 CAMKK1 CCDC14 GRIN1 KCNIP3 ATCAY CNTNAP2 PRKCI GYPB CTXN1 FRG1 NAALAD2 ADGRL2 MMP16 RTKN2 CFAP119 GLT8D2 HTR2C CYRIA TRIM36 F12 PXYLP1 SPIRE1 CCDC3 MAN2B2 MGAT4C SOWAHA FBXL2 ARHGAP6 GRIP1 MAP2 CDKN2D DRP2 ZNF365 XKR4 DLGAP4 HENMT1 B4GALNT3 RANBP9 SH3RF1 KCNC2 ZWILCH ATXN7L3 ANKRD33B PIK3R1 NEK10 IGFL4 SGTB OMG SLC7A14 LY6H CCN4 ZNF71 PDE4D PTPRF RASA1 JPH3 SNTB2 GRIN2B ADAM23 SEMA6D ANKRD30BL ID4 SMAD3 FAM47E CES5A RS1 FBXL16 PRDM8 DGKB PDE2A ADCY7 OCIAD2 JAM2 JAKMIP1 AADAT SAMD12 KCNQ3 CPNE7 ANXA11 SKIL USP11 GRAMD4 ADGRL3 PRKCG TXLNB KRTAP4-8 TBC1D26 MAPK11 CHML PCDH11Y EFNB2 PTGER4 GDA PIGK YWHAB SNX32 CMTM4 EGR3 OR2M4 TMEM232 KCNS1 NUDT4B GNPTAB NAPG UNC13B STXBP5 DSCAM MAS1 CRYZ C1QL2 LRIT3 VCX2 CADM2 TMEM200A FAM217B ARMC9 DPF1 PGM2L1 DIRAS3 REP15 PCYOX1 FAM131A PSCA CYP1B1 BBS12 ANXA7 HPCAL4 RAB40B DDN TSPAN13 KCNT1 CNN1 CLSTN1 ATG16L2 RSAD2 BSN KALRN SH3GL3 EPB41L4B FHL2 MORN3 OR2L2 AMZ1 PPM1M STXBP1 S100A3 THEMIS STAR OLFML2B KIAA1217 FLRT2 P4HA2 GSTT2 CADPS ANKRD20A1 SLC25A36 EEIG2 TRHDE HMGB3 TPBG PRDM11 OSCP1 BCAP29 BRINP2 TOM1L1 IFT57 OSTN NME5 ID2 TICAM1 RGMB RAPGEF5 CTNND2 MOXD1 SERPING1 CNTN3 ARFGEF2 SMAP1 RIMS3 PTPRT TPPP PHLDB3 GAPVD1 KIAA1671 SLIT2 MEF2A TRIM48 PABIR3 DUSP14 ZCWPW2 SLC17A8 RANBP2 MAGEL2 KCNN1 DNAJC6 RTL8A MPPED1 SSBP3 LRCOL1 UBR3 SHC3 NOLC1 GSTM3 SLITRK1 PDZD4 HMGN5 CYB5B RND1 TRIM9 ILDR2 TMEM268 GRIN3A SLC67A1 OTX1 FOSB PCDHB14 PHYH NPHP1 SST HUNK SOBP DCX FBXO41 EGR1 SPINK5 KIAA0930 GNB4 BMAL2 RAP2B VWA3A TMEM244 TBR1 ARX PRKCQ PARP11 CFAP210 TWIST1 ABR VILL TENM4 CFAP36 FMN1 TBC1D24 NELL1 VPS41 IL13RA2 SUB1 FBLN5 MUC19 ZMYND8 SORBS2 PRPS2 GSTK1 DNAJC10 SHANK2 HGSNAT MTHFR NDFIP1 CIT CPLX2 RALB PEBP1 DZANK1 NECAB2 WASF1 BBS7 SETBP1 CRH SULT4A1 SPIN4 FILIP1 VSTM2A CIRSR ABCC3 TMEM181 NSUN5 RAB7B TMX4 CSMD3 TRIML2 EPB41L2 TPMT GABRB3 HS3ST2 CD52 SPRR2G SLC8A1 CUL9 ZSCAN12 PJA2 ARID5A GABRG3 SLC9A6 FABP3 CPNE5 LCE3C CDC42SE2 EFNB1 MYADM BABAM2 ADGRB2 ALK NDFIP2 RNMT HOPX MAST3 ZMIZ1 PITPNM2 GSG1L DMRTC1B PLCE1 BECN1 HTR2A CRTAC1 TTC28 ATP6V1D NETO1 RNF24 HERC1 OPN3 ERC2 ANKRD42 HTR1E OCA2 PPEF1 AGBL1 SLC25A22 RNF220 CACUL1 VWCE PDP1 RAB11FIP2 C4orf36 PCDH9 TACC1 PHAF1 UNC5D BCL11B MPHOSPH8 EMX2 EPHX4 ASTN1 DNAJC25-GNG10 VIP TLN2 PLCB1 SCG2 OPRK1 MGP RNF11 KCNH1 CRHBP POU3F2 SPIDR HPRT1 CELSR2 BAHD1 DLG3 SANBR SLC26A11 FBN1 HHIPL2 ZFYVE9 PACRGL PLAU NUDT15 CMPK2 CCN2 BZW2 MPP7 ADAD2 SMIM29 ANO3 DNAJC5 OR2D2 CCDC181 SCN9A ANO5 ANKRD24 OR2AK2 TMEM196 SRP19 MAP2K4 DLG2 CXADR M1AP RUNDC1 ELAPOR1 CFAP276 PRKCB SOX5 MED10 CHIC1 TYRO3 BIRC3 WWC2 CFAP52 CCSAP TNIK SATL1 TRAM2 NIT2 BTF3L4 EID1 NCS1 PGM3 ATP6AP2 ZNF215 SEPTIN11 CTNNAL1 VKORC1L1 PIGX CDC6 EGFL7 NCKAP1 KLK7 IDS PCDH11X NEXMIF PPP2R2B CERS6 LRFN2 STOML1 DMRT3 COL24A1 ANKRD26 CEP41 DNAJC21 METTL9 TRIM23 KIF17 FGF10 RAB3B ANKRD7 AGTPBP1 SH3BGRL2 SLITRK3 TNFRSF11A NCEH1 RASA2 BHLHE40 NPPA RGS12 MIS18BP1 RANGAP1 YEATS2 ZNF697 FEZF2 KCNS2 BARD1 CACNA2D3 RANBP3L SGSM2 CITED1 SIN3B SMCO2 ST6GALNAC5 KCNMA1 HABP2 KCNG3 ABLIM2 EXTL1 RBM24 GABRG1 DYNC2I2 FANCL CDH13 EGR2 PRSS2 TRUB1 SPRN SHTN1 ADAMTS19 GDI1 PTGIS STX1A TBC1D13 CAMLG LHX6 HECW2 UCHL1 RIPOR2 RAP1GAP2 NOL4 LRRC57 RMI2 MYOM2 BCL11A LIMD2 CDV3 ICAM5 UNC13A LRRC4C MARK1 ACTN2 GNG2 CSMD1 PLXNA4 ATP6V1C1 ARL15 PRICKLE2 RAP2A GABRB1 ATP2B4 DUSP19 SGSM3 NTSR1 HS6ST3 BASP1 LZTS1 SYTL5 IER5L PEX5L SLIT1 MAGI3 DCC PPFIBP1 SMYD1 PDGFC GAB2 NPY1R PCDH20 CCDC152 C1QL1 ACTB ZRANB3 TRPC4 NRSN1 TSPAN14 ARMCX5 GARIN1B FMN2 ADCY2 SYT5 NR2F1 CSPG5 KCNF1 WNT2B ZNF436 IGF1 MYT1L ADD2 LRP11 LIMS3 RAB11FIP4 LIN28B ARHGAP1 SMIM43 ISLR SH3KBP1 PPME1 HCN1 CACNA2D1 HSD11B1L DOCK3 SLC10A4 ATAD2 SCAI ABCG5 WIF1 PTPRR LMO7 DAPK1 ITPKA TPRX1 RAPGEF2 DDX25 LRRIQ1 DLX1 FGFR1OP2 PRKAR2B SNX7 THEM5 TMEM150C MDH1B ARHGAP26 SACS RPS6KC1 GABRA3 FRRS1L SIRPG RAB15 CAMK2A HRH1 AZIN1 EGR4 TSC22D1 BMPR2 MET HIVEP2 ISG15 SDK1 CHRM3 HAPLN1 ELAVL2 MYO9A SIPA1L1 CMAS RAPGEFL1 SV2B CCDC74A OGT GALNT14 NEGR1 GRID1 PACSIN1 ATG5 KMO KCNB1 PLOD2 LTBP4 PNOC ASXL3 NRGN ARMC2 GPM6A MNT ARL4A NHSL3 SYDE2 PHTF2 DMTN NPTX2 EOGT CTSB PPP2R2C SMARCAL1 TESC MAP3K10 SSTR1 EXOC6 RASGRF2 CDK14 CHRNA7 NDUFAF6 CHRM1 SLC30A3 LDB2 ARPP19 TMEM121B HSPH1 NNT GRIA2 SEMA3E SYT1 CAMK1G MINDY4 MPPED2 CPNE4 CX3CL1 DCSTAMP NUDT10 FAM20B CIBAR1 ASAP1 STAT6 TSPOAP1 BTBD1 TATDN2 KCNN4 CCDC30 TC2N NNAT CCNY PALM2AKAP2 TASP1 PRKCE NAP1L3 ATRNL1 CABYR POSTN TRIM49 HTR1A SEMA5B SYT17 EBAG9 SORCS1 KIAA0753 KANSL3 ABI2 CHM CAMK2N1 C19orf12 CMBL CCK LRRTM4 EYA4 SERPINF1 PPP3CA LRRC28 TAF1D MYCBP2 CACNA1B DCAF6 DLGAP2 EHD3 OXR1 METTL2B CDH4 TIPRL OR14I1 ERLEC1 CSRNP3 SLFN5 ASAP3 LMBRD2 TMOD2 RPH3A LYZL4 PDZRN3 C16orf46 AMZ2 LYRM9 TM6SF1 OVOL2 FAM162A GLS FNIP2 AKAP5 HMGCS1 RASL10A BAG4 CLCN4 RAPGEF4 TAF7L BORCS7 STOX1 CDC27 KCTD4 SCN8A BRD3OS GNMT ANKRD46 FOXG1 CXCL14 PALM CLXN VASN SSBP4 FAT3 YWHAG RASAL1 SCG5 NTNG2 GFOD1 PTGER3 DENND3 C1orf216 TCEAL1 TUBA4B ARAP2 FAM161A PRPH2 RWDD2A KHDRBS3 FDX2 FAP ADRA1B WDR17 MTPN PCSK1 NPAS1 RXFP1 TRIM14 CAMKV CDC5L CCDC74B SERPINI1 PSD KCNA4 HDIP1 KCNMB4 TAC1 FKRP NWD2 PTGES DYNC2LI1 TMEM52B CRACDL ISLR2 LPA KRT17 GLRB FRAS1 PPIAL4A ITFG1 SNRNP27 BAIAP2 KIAA1549L ADRB1 DLX2 UGGT2 ARL2BP CRLF1 FAM151B KCTD1 LIPH CHD5 PIANP OR5T2 FKBP1A ACTN1 ARHGAP35 NEDD9 ZNF277 ATP6V1E2 WNT3 DUSP8 MAGI2 LRRTM3 USB1 MAPRE3 PRRG3 GNL3 IQCJ-SCHIP1 C6orf89 OTOGL NAPB NAV3 GAP43 PDGFD DPYSL2 GPATCH2 LIPC DNAAF19 TMX3 FAM174A LRRN3 HTR1D HAUS2 NPTXR GLT1D1 EPHA4 ZNF18 PANX1 DMD NRG3 ATP2A2 CD163L1 NBL1 AK5 FAM81A L3MBTL3 GAST TMEFF2 MTMR12 DUSP2 SLC4A10 PCDHB12 MARCHF1 PJA1 PXDN SPIN1 TMEM132D CRY2 OLR1 SYNGAP1 RAB36 ZEB2 FARP1 CDH9 KIF3B LRRC8B SNAP91 AVL9 WDR7 LNX1 CNST UBLCP1 RASA3 INPP4A SLC35D4 IL36B GRIA1 BID GUCY1B1 NANOS3 AGBL4 NBEA NAF1 RGPD4 SNAP47 NRXN1 GNA14 PPP3R2 CFAP263 HTR3B LRFN5 STRAP FZD8 TPM3 CHD3 PDZD2 SYN2 PDK3 TCHH MATK DOK6 ETNK1 PPP1R12A TM2D3 ANTXR2 RHOBTB1 TRPV2
